Paper: PMC7831195 (part 1 of 2)
Gene lists read by software from the paper's tables and supplementary files (Rummagene). Names were converted to human gene symbols, whatever the organism studied; row order is not kept.

Column: 13148_2020_997_MOESM5_ESM.docx-0-Supplemental_Table_4_Primer_sequences_and_PCR_conditions_for_cloned_allele_analysis
Caption: based on the Illumina beadchip platform. Regions examined included those associated with MISP (probe cg188700**5**)  Additional file 5: Table S4. Primer sequences and PCR conditions for cloned allele analysis
Genes (7): HCAR3 XKR6 MAPK8IP3 AMZ1 TBCD MISP MTCL2

Column: 13148_2020_Article_997.nxml--Nearest_UCSC_RefGene_name
Caption: To confirm results from our 4**5**  CpG sites selected for validationTP53AIP1SPATA21SOGA1ADAM15MAPK8IP3TBCDXKR6MISPAMZ1HCAR3
Genes (16): GRM5 PRSS23 COL12A1 PHLDB1 PTPRN2 TBCE VCAN CSTPP1 FLCN PMP22 ADRA1B SDK1 FBXO42 CALCR GPRC5B PLCXD3

Column: 13148_2020_Article_997.nxml--UCSC_RefGene_name
Caption: To confirm results from our 4**5**  CpG sites selected for validationTP53AIP1SPATA21SOGA1ADAM15MAPK8IP3TBCDXKR6MISPAMZ1HCAR3
Genes (10): ADAM15 SPATA21 TP53AIP1 MTCL2 XKR6 TBCD MISP HCAR3 AMZ1 MAPK8IP3

Column: 13148_2020_997_MOESM2_ESM.xlsx-Sheet1-nearestGeneID
Caption: Linear regression analysis was conducted on the **2**  Additional file 2: Table S1. Top 3,264 differentially methylated CpG sites in sperm by BMI from Illumina 450k analysis
Genes (2176): CHEK2 LYRM4 RPL38 CPEB1 CACNA2D3 MYL2 KLF7 ZNF837 TTC22 RDH12 KIF11 FBXO42 UBE2J2 TAF4B FOXL2NB PYM1 RUNX2 USP8 XRN1 ARID1A ASPSCR1 SH2B3 ATOH7 ZNF516 MCM6 NT5M RAD52 PCDHB15 MINAR1 HS6ST3 MORF4L1 DRGX ZNF514 DLGAP1 KAZN QPCT RAB7A MEIS1 PAX6 SLC9A9 GBX2 DDX56 LOXHD1 DOCK5 LDB1 EIPR1 STX5 PCDHGA1 SRSF12 ADHFE1 TULP3 ZFP42 APBB2 ISG20L2 GLOD4 AFF1 TMEM273 PCDHA5 MAGEF1 ELOB RIOK2 ZFAND3 CEBPZ GPAM TSC2 ZBTB7C SLC20A2 GABPA PTPN2 CYB5R4 PHF3 MOSPD2 IQGAP2 AKAP8 ABCB5 MOSPD3 CIAPIN1 MNMIP1 PRRX1 NOC3L TXNDC11 TRAFD1 ABCC9 RNF13 DNAJC13 TLR5 PAX7 EPHA10 PLK3 NCLN PNKD CECR2 CDK18 PCDHB14 RECK RRP12 SHISA9 MAP3K19 NUAK2 FZD6 UTP18 PPP3CA A4GALT RWDD3 CRPPA RIOX2 MGA PRDM1 TLE1 IGFN1 UBA1 FHIP1A MFSD2A NLGN1 PTRH1 FHAD1 TPH2 SEPTIN4 NEK5 ADAM29 DSC3 LBX2 ITCH PITPNM1 CELF4 TERF2 FGFR1 IRF2 SLC16A11 DUS2 GTF2E2 GANC TMEM60 RNF26 PRKAR1B RBL2 PDK2 RPH3AL HEATR4 KIF2A FAM13A RUNDC3A FOSL1 KCTD4 DSN1 GJC3 CCDC192 PLEC ARHGEF10 ADAMTSL3 MITF PROCA1 ATP11A C1QTNF2 ARID1B MSI2 SHMT2 CRHR2 PNLIPRP1 FGR NIPAL2 BFSP1 GFRA1 SCFD1 BMP2 TSPAN18 ELP6 CHST14 SLC38A2 CENPQ GMPS ZNF665 PDIA6 DNAH10 TMEM63C NKAIN2 FER ADCY9 HDGF HELLS CHRNA7 KCNQ2 COMMD4 KCNB2 ZNF157 CERS1 CCN4 OSBPL3 DUSP6 ZNF628 TMEM53 CRADD TMEM41B TBPL1 GOLGA3 STAM2 STON1-GTF2A1L FOXI3 IRX2 CAMSAP2 YME1L1 NEFM MEIS3 PEG10 FAM117A COL18A1 DHX15 IKBIP SCN2B TTC9B GSDMA ACVR1C AFG3L2 ZNF33A MNX1 GNPNAT1 TPM3 CBX8 SP1 MYO9B FAM219B SNRPD2 FBXO45 CRYGS CMTR2 PPM1H DBX2 ARX POGLUT1 ZNF525 NPY1R PTPN22 HTR6 XPNPEP1 VSIG10 PAG1 MOCS2 PPP1R37 ADH6 SGCZ KCNK9 MED1 SMIM12 CPNE7 RAB40AL SPRY2 OMA1 HPSE2 STEEP1 LRRC45 PLOD2 FOXB1 SORBS3 CLEC3A TRAPPC12 RHOQ ENTREP2 RIPOR2 LMTK2 PCDHGB1 VAX1 ZFHX3 PHIP ZBTB7B SACK1E HS3ST4 RXFP3 ABR EEF2K RIMS4 LUZP2 VPS45 CPLX2 HTR5A JARID2 IL17RA GALNS DHX30 BEND4 SDHD GPBP1 MON1B DKC1 EED NUP210 STK17A MASTL C19orf38 CLK2 TXLNA KCNH8 C1orf105 IDUA ADCY10 ALG13 RILPL2 FTO SPATA21 TTC7A WDR17 RNF157 CHLSN AUTS2 CADM1 EVX2 CCDC40 SCARB2 DDIT4 USP43 TENM3 CALCR IFT81 RNF150 MSH3 CAMK2G MTCH2 CACNA1H ADGRD2 DUT SP100 TERT MCM9 SORCS2 MBOAT2 SH3PXD2B NEDD4L PSD4 EBF4 FBXL13 RAB3C LAMTOR5 CERK PEX13 ADCYAP1 DHX35 OSBPL10 TMEM185B HMGA2 SACK1D BEX3 PRKAG2 CALD1 FLT1 LDLRAD4 DGUOK KRT17 LARS2 NDUFA13 AKAP12 FBXW11 IGDCC4 ARSG CACHD1 FKBP5 TCF7L2 ANKH CD247 DACT1 TFAP2B SFXN3 DDX1 PDE11A MIA3 GRIN2D DBNL SSBP1 PYGM CSNK1A1 WDFY2 DPP10 SLIT2 UBE2N MYO18A ATP12A CYTL1 NAPSA TAF8 SAP130 ZNF407 PRKRIP1 ARHGAP39 DNPEP LRRC2 TMEM242 RARRES1 TMPRSS4 HAUS2 NR4A3 SDK1 GABRB3 LHX5 KDR EVI5 ERC2 TEX35 GSE1 EFCC1 BIN2 ADSS1 ZNF790 NUDT22 SHARPIN SPECC1 TYRO3 NR2F1 TSPAN4 ADAM15 PKN1 SLC39A5 MUC5B KCNJ6 EMCN SOX6 SH3BGRL2 CA3 RHBDD1 ONECUT1 LPIN1 RALA ZNF12 SRGN KCNJ11 IRF8 GPR22 FAM111A PCNT ABT1 NCCRP1 FNDC3B STAC3 AMER1 MAP4K4 TMEM18 FABP3 SMARCA2 ZEB2 KATNAL2 ATP2A3 PGBD5 PPP1R9B BCORL1 HIF3A TACO1 MRAP2 TMEM143 SLITRK1 LPO PDPK1 AFDN PDXDC1 BDNF RPL10L CHCHD1 STAT4 FRMD5 PPM1G CARNMT1 MS4A14 RBM47 TZMP1 SYNE1 SMARCAL1 POFUT3 LIN9 KIAA1614 SKOR1 JAKMIP3 TBXA2R VPS37C CUTC DTNBP1 PXT1 MPPED2 GAL FBXL4 ZNF195 AMMECR1L MCIDAS POU5F1B ARHGAP22 MS4A15 LARP4 RAB30 TMED10 MTSS1 PPP2R2C TMEM240 CDX2 CATSPERG MOSPD1 FGF10 IRF7 ITPRIPL2 EGR3 PLCG1 UTS2B PARN SPTB CAPN13 MELTF OPRM1 ADRA1B NRP1 STARD4 VWA5B1 RPL30 LIN37 MRPL48 COPS4 ITPR3 BANK1 CACNA1B COPG2 OSBPL9 IVD SIRT6 KCNN1 MXI1 GMDS SGMS1 MDN1 HIBADH KRT23 HSD17B12 WNT2 EMILIN1 OR10H3 PRDM16 HGSNAT FRMD3 SMYD2 PSMC1 ROBO1 TNIP1 PRAC1 LHX3 RBM24 NF1 CITED2 PLCXD2 SESN1 TRMT13 C5orf47 CEACAM3 BFAR GUCY1B1 HTATSF1 OLIG3 NUPR2 XKR6 MPV17L HPCA AACS PPDPFL SEPSECS TMEM184B FRRS1 HNRNPA2B1 NEU3 CDH4 MSN SP9 SESN2 COMMD3-BMI1 RELT TGFB3 LAMTOR3 TMEM109 COL12A1 HIVEP2 IFNAR2 KLHL5 DPYD MAGED2 ETV7 MAP1S PCDH17 BCLAF1 AK6 SLC5A7 PKNOX2 RIMKLB LSM5 SMARCC1 SLC16A2 NKX1-2 HOXA5 LEP CELF5 TLL2 JADE1 RNF212 CDC14A SCNN1D FAF1 LRRC59 OR1D5 DYNLT5 EFNA3 TGFBR2 CDC16 CD82 MYOD1 CPSF6 CLDN11 EPHA6 ATP6V1G1 PPFIBP2 EMC4 TCF20 FAM107A MICAL3 PCOLCE PYGO1 ANP32A CDK4 NMNAT2 TPRX1 CBX1 C19orf12 PRR4 ADORA2B SSC4D ZC3H8 NEK4 DOCK4 BIK RTKN2 CABLES1 ZC3HC1 LIPF ZDHHC11 NCK2 C11orf58 FAM81A LRRC4C CIROZ KCNMA1 AIF1L EIF3I SLC39A6 ZNF292 PPIG RFTN1 HSPA2 ZNF138 POP7 CACNA1I DCAF8 PPP1CC AGTR1 RALYL PIK3R3 CFLAR CYP2E1 GRPEL1 RPA2 LHX8 MYBPHL DTNA TOX2 GDF15 NRGN BPIFB4 SPRED2 MUC6 BAZ1B ZNF277 TTC27 CHCHD3 WDR26 DAAM1 EXPH5 STK40 FGFR1OP2 MTCL2 RNF17 PILRA RBBP7 PRKDC STK32C SPHKAP KLHL14 PRKAG1 FEV GP9 VIPR2 KBTBD8 HES7 STEAP1B LMTK1 RERG METTL16 IL10 TAF1D CCND2 ASB6 VSTM2A ELAPOR2 NEUROD4 TRABD2A AMZ1 CCSER2 LRRC37B TDRD3 DENND3 SCRT2 SLC36A1 FMN2 SPO11 MGAT5B ST6GALNAC3 U2AF1L4 YTHDC2 RNF224 KCNA4 ZNF521 MDM4 ARL15 DCLK1 EML2 NPL ZNF627 AGAP1 CUX1 LDHB CIMIP1 SCARB1 CAMK2B PLPPR1 SMAD2 PTPRN2 TIMELESS ADAD1 PHTF2 RETSAT ZPBP2 RSRP1 CFAP36 EFHB GEMIN8 ALOX15 SIM1 CYB561 ACACB HSPA4L CDH11 CLCN5 TMLHE BTAF1 SERPINE2 SRI POMT1 PRDM14 CA5B SLC41A2 GIPC1 SCAMP1 BRAF SAMD5 NTN4 DNAAF4 DCTN6 MGARP HES1 RBBP8 CNGA1 L1CAM ZNF500 LMX1A TANC1 MEST ATG9B TADA2B CCDC62 DKK3 ASIC2 TXNDC12 RAB11FIP5 KLHL20 CACNA1C NRXN2 LARP4B PPIA NRDC WWTR1 AKR7L IL1B WDR93 QSOX2 VKORC1 BTG4 RPS15 ZNF750 NEK7 TMCC3 TXNRD1 DYNC1I2 H3-3B HMX3 ZMYND8 LEKR1 DIRAS3 HEXIM2 PLXND1 CDK8 VILL PREP GRID2 ANKS1B CCDC106 INPP1 GLIS2 SVOPL SALL1 NELL2 IDO2 STAT5A TSLP IL31RA FHOD3 PTPRJ SLC17A7 GCFC2 PAX3 FADS1 TTYH3 CCDC70 EEIG2 ZNF775 POLR2H ZNF532 TBP GRHL2 REDIC1 ZBTB47 PDS5A KCTD15 PAK1 HOXC4 COL23A1 FAM180B POLR3E KCNH4 PROX1 NPR3 NRN1 NAT16 DDAH1 ASIC4 LRRC3B RNF145 KL ERICH3 GRM5 RAP2B STRN4 CPM KLHDC8B ARHGAP40 STON1 EGR2 SPSB1 GRIK4 TMEM230 SIX4 PWWP2B ELL GALNT18 PI4KA FBXO27 MRPL33 SMIM43 HLX PPIB NKX6-1 SAR1B OTP ITPKC ATOSA NKX2-5 DDX42 MED19 ADAM19 TTC12 NUP35 CDO1 WT1 MNAT1 SPMIP10 CPXM2 RUNX1T1 PAX1 MRPL41 TAF7L CHMP2B ZIC5 MAGEA4 ITGA1 CLEC4C CHST6 ZIC1 PPT1 DLK1 C14orf93 NREP EBF1 KLHL27 RPRM CALML3 ODAD1 VCPIP1 FOXK1 PITPNM3 WNT3A NTN1 AQP11 PSMD10 STMN2 MROH1 LRP1 TBCB CLASRP ZNF266 MICALL2 SECISBP2L UNC119 TSPAN10 COL1A1 ASB2 ENPP2 PXN SLITRK4 HECW2 MAST4 NEGR1 DNAJC17 DCLRE1A ATG4D ERG ATP1B2 ZFP3 GPRC5B ZNF697 NACA KLF1 PAFAH2 TGFB2 FPR2 ARMC10 KCNT1 PKHD1L1 ITGA11 IGFBP3 OCIAD2 PRDM8 EPB41 BCOR LIMD1 TOP1MT LAMTOR2 EIF3D BRMS1 LDHA EYA4 CALU KIAA1549 TBC1D23 ASAP1 CENATAC ZNRF3 LAPTM4B A2ML1 LTA4H SEH1L NMRK1 PDE1C MARS2 NR5A2 OLFML2B ZDHHC9 SOX3 PPEF2 IFIT2 SIL1 SHC1 RARA WDR90 MAGEC3 RP1 REG3A VAT1L MRPS18A TRAPPC9 TBX3 SDE2 ELMOD2 PALLD SPAG6 PIK3CB GADD45A DNAJC14 HELB SH3BP4 CETN1 ZZZ3 NAV3 SLC25A22 SRP68 GNAS PMPCA KCNS1 HAND1 RORA VPS53 KCNJ1 ZNF423 AFAP1 ZNF821 KALRN GPHB5 SSBP3 PAPSS2 FRMPD2 DYNLRB2 CCDC12 DISP3 NUCKS1 FARS2 TMEM132C CHRNA3 SPICE1 AR SEMA6B PTGR2 PTTG1IP PWWP2A RBFOX3 BAZ2A SLC16A5 GRAMD1B COX20 NEO1 CLYBL CORO1C USPL1 SRM OSTM1 HDAC4 TRIM67 KNDC1 LAMA3 MYT1L SHANK2 STEAP2 USP36 PDE4B WDR83OS CTF1 MAJIN PEX14 PIK3C3 DPY19L2 BCL11B ITPR1 DRC2 FBL PRKCZ GPR45 CEP85L MB21D2 CFAP20DC ACHE CCDC198 FCRLB CENPF MTERF2 SLC38A1 ARL6IP5 FYB1 HTR3B SHH FAAP20 FBXO21 TDRD5 FBLIM1 NTRK3 PCDHB2 TEX13B SACS HCCS RBMXL3 KRT34 USP5 F2R SDF2L1 LAMA4 FGF13 MEGF8 MAP1A ZNF467 NKIRAS2 TBCD GSTM4 SLC7A5 GABRA1 PDE5A EN1 DNAAF11 OCA2 MEIOC GATA3 FUBP3 HEPH CHD2 KIF26B TBC1D14 ZNF322 B3GNT6 CFAP61 ARHGAP31 SLC47A1 STX2 KRT80 XIRP1 TCF4 ENOX1 HOXA3 ISL1 TMEM94 ETNPPL GDPD1 PCDHGA12 TNR EFNA2 ABLIM2 SH3YL1 IP6K2 ATG7 GRIK3 RHEB LOX ZFYVE16 CPNE9 RNF182 SFRP2 BARHL2 HAND2 PAAF1 YLPM1 FUT3 IGF2BP3 EBF3 CHRNB2 PHOX2A PACRG INTS4 LARP1 BABAM2 NDUFB6 ASH1L STT3B THY1 ACBD4 CAST USP6 TRPM7 PLEKHG5 REEP1 KLHL22 KCNA3 SOBP ENTPD1 APOLD1 GSTO1 HOXA2 CDH23 SLC12A9 MAB21L1 PODXL OXSM PTPN3 RBMS1 PRDM13 TOMM70 WDR25 ZBTB16 ACSS3 FANCD2OS SLC22A23 ALG6 ADPRH DNAH6 ZNF559 FLI1 STYX MIDEAS ASGR1 CGAS ZNF638 TJP2 RBM42 RBM38 ENTREP3 DRC4 PLA2G6 CDK6 CAPS2 FFAR4 KCTD9 JUP BAZ2B PHKG2 ITPR2 LDLRAD3 COPS9 NDUFC1 RBM46 GCLC MIER1 TPGS1 SUPT20HL1 C22orf39 CNKSR2 LCN12 GFER RPL24 TAFA1 PHGR1 MISP TCF24 SLC4A4 DPP8 SOCS2 BCAR1 UPK1B TMEM216 HAS3 KCNV1 TBX15 SOX1 SULT1A1 TFAP2A WFDC2 FSTL4 ASPH VOPP1 RAX GTF3C5 HOXB9 TNPO2 TAF7 DCBLD1 PAK5 EFEMP1 CCP110 ZNF486 TNNT1 CEP89 OR5B21 E2F5 LHCGR MAPK8IP3 QSER1 NXF1 FARP1 FAM20C LMF1 STOX2 DLG2 COPS7B ABHD8 PIP5K1C IBA57 TNFSF11 TIMM44 LAMA2 MXD3 GATA6 GFI1B EMSY SACK1G SEPTIN9 SH3GL1 SLC6A17 CCNB3 TEX51 SSC5D KIF13A C13orf42 GLCCI1 GNGT1 ODC1 NR4A2 ARB2A MEIS2 CIBAR1 C5orf46 CEP250 NOS1AP CDK14 CEP112 CHAT PCDH8 HOXB7 RNF7 ZNF613 ADAMTS5 ENGASE FAAP24 CCND1 ADGRB1 EDC4 PLPPR4 NRXN3 ADGRA2 TMEM120A CDKL2 CORT MSANTD3 NOD2 ZBTB7A PSMA5 DNAI3 KATNB1 SNTA1 POLI MTRF1L NAP1L5 PHLDB1 AMDHD1 RPIA KREMEN1 ZNF438 NOPCHAP1 DTL SELENOW NBN ZNF610 TPM1 PCDHB6 TOP6BL BCL6 CCNA1 PSD3 TBX10 LHX6 NLGN4Y ZNF439 ELL2 FOXO6 SNED1 SUGCT RCAN2 AKAP13 GALNT2 TAMALIN EIF4H SERTAD3 SUCLG1 SLC24A2 FIP1L1 RTN4RL1 RAB39A DSCAML1 HNRNPF ZFP90 CBS SORCS3 CBLB UNG KRTAP6-3 FNDC4 GRK7 SH2D4A KIZ PCDHGA8 DERA URB1 FAM13C PELI2 NR4A1 ARRDC3 SPIRE2 HIP1 DNAJB11 INAFM1 TTC19 HEATR3 ZNF135 SCAF11 SHOX2 PRKD1 NXN CMIP TRIT1 DAB1 GSDME GEMIN2 TP53INP1 RPS5 LTF PCDHGA4 SLC37A3 EIF4G2 GCNT3 ELFN1 LATS1 ALDH1B1 BRMS1L SLC17A9 CDH22 SF3B5 ALG5 RSBN1L BRS3 CARS2 MFN2 ZNF827 RTKN KLF13 EFNA5 PPP1R3C ANO8 UBE2D3 NCAM1 KBTBD6 FOXP1 INTS5 RCOR1 DDT TMED3 MACF1 ZFP69B UNC93A ZNF674 FBXO9 MBNL1 MON1A RPTOR GRAMD1A SPATS2 UGT1A6 REM1 AHCYL1 KIN GPAT4 NFIA HACL1 CD47 SORBS1 ENPP5 MGLL EMP1 GLT8D1 YJU2 OSBP ZNF395 C15orf62 PSMC3IP TMEM168 DMRTA2 CYFIP2 GAL3ST2 RNF4 LAMP1 CCDC88B RCSD1 DDIAS KIAA0040 BNC2 NUP93 THSD7B SPG7 STN1 WNK1 CALCB IL2RA AFG1L CDR2 HMCES CNNM2 INPP5A TNFRSF11B NGDN MRPL1 STRN CAV1 KIF16B OXLD1 HCAR3 DNAI7 IGSF11 NABP2 ZNF385D IL23A ZFP41 CXCL6 SRPK1 LDLRAP1 TLCD4-RWDD3 RHBDD2 GRP DDX20 EXT1 FOXC1 JMY IRS2 CACNA2D1 HMCN1 PAX2 CRYM PRKCD MCM7 RASL11B ATP7B VEGFA SRFBP1 CALCOCO1 SNAPC2 BCL11A ST3GAL3 INPP4B TECTA FAM181B MAT2A NPY2R BTBD3 OTX1 EIF2B5 MPRIP HEY2 ZNF844 NCOR2 HEATR5B CXXC5 HNRNPUL1 TUBGCP3 IL22RA2 GUCY2D TMEM200B GLI1 TMEM44 RGS9BP CTR9 NAA40 VGLL4 POU3F1 ABCE1 KPNA3 RTF2 WNK2 POM121 ZNF469 SPTY2D1 GNL3 STBD1 ARPP21 SPRED1 LHX9 FBN3 ASS1 MYO10 ZDHHC18 WBP1L IPCEF1 DRC3 PACRGL MIPEP PON3 GPD1L CLCN7 STK32B ZKSCAN4 PRICKLE3 STIMATE SERF2 NCAM2 PPM1E PCGF3 EHF POU3F2 NCAPG2 SYT7 FAM149B1 PLEKHA7 MEPE ZNF736 KCTD3 TMEM156 ZHX2 HSPE1-MOB4 KLC2 DLC1 STK25 HOXB3 TTLL8 CCDC28A IDE COL4A1 BEND5 SMYD3 SUGT1 HHEX DNAJC1 MAN1A2 PCDHGB4 ARG1 CAPN5 GBE1 POLR3B OR8B12 ATP6V0D2 METTL6 DNAI2 CMSS1 TFAP2E MSANTD4 CLIC5 MAPKAP1 ETFDH PPFIA3 EHMT1 LAMA5 FIGLA NLK ADPRHL1 PAK3 CALB2 LYSMD4 SALL4 KREMEN2 NFE2L2 AFF3 RASL12 UPF3B CCT3 B4GALNT4 TNFAIP8 FGF2 SERINC3 ANKRD50 HECTD4 TGFB1 MRPS22 FLCN LRATD1 FASTKD4 LTBP3 DLGAP2 LRCH1 RADIL PREPL FHOD1 USP51 BACE2 ACTL8 CIMAP3 NFKBID ZBTB20 SULT1B1 ZEB1 AHCYL2 SUPT20HL2 KIF13B H2BC5 ANKRD33B PIPOX ZSCAN26 VPS50 ACER2 PRAF2 METRNL LRRFIP1 HELZ KCNMB4 CYRIA RUFY1 MAD1L1 RASL11A RFXAP ETV6 NKX6-2 MLLT11 CHD3 HOXB2 ZNF530 PAM PI3 FTCDNL1 CDCA3 CD40LG SLCO3A1 FBH1 CD46 DNAAF1 SPRN RNASEH1 LRRC23 GDF6 NPC1 TBC1D22A FGF19 SNX3 BFSP2 GBF1 SBK2 GCOM1 NEBL FLAD1 YIPF6 LRRTM1 EPPIN ADGRL1 SYNM SYAP1 TGFBRAP1 MIPOL1 MTM1 NPM1 WIPF1 TVP23C ZNF575 CEP44 KDM3B ADGRG7 TMTC4 RPS6KA1 RBM11 MTA3 MAFB FKBP6 TRIM32 BASP1 SH3RF3 FAM193A TCERG1L DLX5 WRNIP1 EIF1AY NSUN5 EPCAM VGLL2 UBE2O PXK KIT SMOC2 TMEM8B TPCN2 LAG3 IQCC EYA2 ZNF429 PXDC1 SOHLH2 VGF COL25A1 SHISA6 PIGR CHORDC1 PON2 MAGI1 CEP135 OSR1 TMEM131L UCP1 PPP2R2B GJB2 GLRX5 HOXD11 EDEM3 ESR1 MYO5B GSC FGF17 SH3BP2 BMERB1 WNT2B ALOX5 CHGB HERC1 NALCN NT5C2 FAM171A1 TESC MLH1 FAM3A FGF20 TRIM23 GPD2 EXOSC6 ZBTB33 HOXC6 UBASH3A PIAS1 MAN2B1 EMX1 RRAS2 CDC14B PRRT2 BORCS7 CERS5 EPHB2 CITED4 CD274 SRPRA SIX1 CDIN1 CSTPP1 PSMD3 ZBTB35 BZW2 TSC22D3 TMSB4X UPP2 EIF4E2 PACSIN2 WDR75 PDE2A TRIM8 CENPV CRTAC1 SLC12A7 KCTD12 GDPD2 IRX1 MYF6 LAMC1 USP49 SNRK KLHL29 CADM2 LRRC1 SGIP1 MIMS1 NPAS2 NCAN OPCML FAM222B SUMF1 PRELID3B DIP2C FAM149A ZSCAN18 SYT2 ECE2 CHST15 PSMF1 MSX2 KDM6B SIRAL1 CDKN1A ZNF281 DHX36 PCED1A UBTF PCDHGA5 DUSP5 AHDC1 BIRC6 ZMYM1 LPP RHOBTB2 PRDX1 CCN2 PTRH2 LHX2 SEMA6D SIRAL2 CHCHD6 TMSB15B TMEM79 EMC1 NIN SLC38A10 KRTAP3-3 DOCK1 LRPAP1 AOAH RPL3 TESMIN MRPL27 MAF BRSK2 SGCE MKRN3 COL8A1 DPP6 RALGAPB PRMT3 DPAGT1 NUSAP1 MCF2L CD34 METTL2B RHBDL3 PHC2 CCDC160 PMP22 WDR89 ARHGAP26 PCDHGA6 DCAF11 HPCAL1 ATP13A5 HMGA1 ALG14 WNT10A HSPB6 PIGL PIK3IP1 RALGPS1 TRPC6 STON2 PIP5K1B ZC3H10 PLEKHB1 DUS1L HTR1E SHROOM3 FTH1 NFATC1 ANKS1A CNPY1 SIM2 SFMBT2 SYT14 TSPYL5 NCKAP5L PRSS23 FNDC3A EXOC2 CAND2 GPM6A TMA16 ARHGAP5 PSME2 CYP26B1 PCDH10 NCMAP SST STS DGAT1 AGL NAV2 PCDHB11 NEU4 HSPA13 SLC27A5 NOXRED1 ALG1 SAXO2 ZFAND6 TMEM192 FBLN2 SERPINE1 EIF1AD PELO ZBTB40 SNX20 FGFR2 NAB1 PCDH19 PCDH15 SMARCD3 LSAMP PTGER2 BLVRA CDK13 FBLN7 EPN2 SPRR2B TNKS2 RPP30 GCSAML SQSTM1 SMURF1 ZNF597 DCHS2 COL5A1 CYP2F1 SLC39A11 SBF2 HSP90B1 AKT1S1 CEP120 GNG4 IFNLR1 ELF1 CAMK1G XCR1 GULP1 DOK2 MORC3 ZNF3 EGF DNAJB2 TIMM21 IGDCC3 CACNA1A CALML6 DHDDS TMEM92 CPOX ZFAND1 MSRB2 TTC33 MCTP2 SURF6 ITGA5 H1-2 UPP1 DNAJC6 ZCCHC14 CNOT3 IRX3 SMAD3 POMC VRTN GNA12 DDX4 RIPPLY3 HOXD10 AQP10 TBCEL MECR FAM229B MOB3A ARHGEF25 NAV1 ZNF860 DYRK3 SRRM3 VCAN PLCXD3 SLC5A6 OLFM1 KCNB1 SLC24A4 SSPN ADO GABRA2 TPP2 SPTBN1 FAM20B SAXO1 MYOZ2 SLC4A2 PLCH2 ZFPM1 TSEN54 TEX30 VSIG2 ZNF581 RSPO2 KPNA5 TMEM154 METTL25 EEA1 EGLN3 FBXO47 THRA TRIO UBQLNL CLCF1 SSX5 MPHOSPH9 SLC39A14 DDX17 TMEM14C SERPING1 ZNF397 PRKCI FBXL19 MYD88 SGPL1 TAPT1 ZKSCAN1 LGR5 FBXO3 KRTAP5-8 NUDCD1 WNT5A EPC2 TRIM77 CTNNBL1 ITGB1 TBC1D26 MIER2 TTC21B HDIP1 OTUD3 NWD2 INPP5E RIMOC1 MED17 CBFA2T3 SLURP1 ENPP7 EIF3B RHOD HOXA4 SLC12A8 ADARB2 USP22 SEC22C CLIP2 SKAP2 HCFC1 IFT22 GCC1 RFC1 TSPYL1 SARS1 TRMT61B STMN1 HS3ST3B1 ALKAL2 UBFD1 CDC50B ELF2 OSCP1 DLL4 RBMS3 CCDC181 C1orf159 EMC8 RIPK4 RPS6KA3 CDC42SE2 PIMREG FOXJ2 ME2 GPATCH4 TBX5 LRRC14B KLK12 SNRPD3 LRIG1 SYNPR GRIA1 MAGI2 GFRA3 ELMO1 SNX16 BYSL DYRK2 TREML2 TC2N IL2RG NXPE4 HOXA10 OCSTAMP KIRREL3 PAX5 GRM2 GTPBP3 LRP1B CEP57 UACA GCDH CCNT1 FOXD2 SIRPB1 SEMA5B EN2 PCDHB4 C1orf115 MSX1 CXCR6 NTF3 SDHAF4 SMCO4 LMO4 PSTK KIF1A
